Source: Rummagene, which extracts columns of genes from supplementary tables. Genes are given as human symbols even where the study used another organism, and not in the table's order.

Genes (6): AVP, CRHR1, CRHR2, OXT, OXTR, SLC17A6
Column: v1.xml-Table_1-Genes

Paper: PMC3142325
